Gene lists read by software from the paper's tables and supplementary files (Rummagene). Names were converted to human gene symbols, whatever the organism studied; row order is not kept.

Genes (119): VIM GRHL3 TMEM45A CXCL14 DEFB1 FLG2 ITGB1 LCE1E SFRP1 ATP1B1 C11orf96 HMGB1 SOX4 CCL20 KRT10 ISG15 TUBA1B ELOVL4 IGFBP7 IFITM3 LGALS7 PTN CD74 SEMA3C HBEGF KRT79 IFIT2 ATP1B3 POSTN CRYAB SOAT1 EN1 CXCL10 CCL4 RGS1 FGFBP1 TMSB4X PTTG1 SPRR1B SAA1 S100P HSPA6 TXNRD1 CRCT1 CXCR4 RBP1 ABRACL LGALS1 PDLIM1 DMKN HLA-DRB1 ABI3BP CALML3 ID4 FDPS FLG DSG1 IFIH1 KRT2 CHI3L2 ASPRV1 CCL5 SCD S100A4 BCAM AREG GADD45A ASPM TM4SF1 LCE2B SAMSN1 STMN1 SFN KRT75 GJB2 IGFL2 SYT8 PDK4 CENPF NRARP APOE KPRP ACTN1 LHX2 DST ZNF703 MSMO1 COL7A1 KPLCE ELOVL3 S100A6 S100A8 IGFBP3 NUSAP1 BNC2 GBP1 SPRR2E CNKSR3 KRT6B LY6D S100A2 LGALS7B H4C3 KRT17 COL17A1 ECHDC1 KRT18 DSC1 KLK7 HMGB2 CAV1 CLDN1 HMGN2 SERPINB2 IL32 ITM2A HLA-DRA CXCL11 BIRC3
Column: 41467_2022_35209_MOESM19_ESM.xlsx-Figure_3-Figure_3a

Genes (82): UBE2C CX3CL1 H4C3 CCL2 SCN7A G0S2 HLA-DRB1 SELE TPM2 RERGL CYCS DCN CXCL14 PCP4 SFRP4 PI16 CXCL1 NR2F2 TAGLN ACTA2 CXCL8 CCDC80 PTGS2 NUSAP1 GJA4 CXCL2 CLDN1 CLDN5 HLA-DQB1 MYH11 ID4 C1QA C2CD4B STC1 HLA-DPB1 MEDAG CXCL3 TOP2A TNFAIP6 PLIN2 ACKR1 CNN1 CITED4 PCLAF TYROBP CFD STMN1 PTTG1 RGS16 CCL19 ADRA2A COL1A2 HLA-DPA1 APOD CENPF LUM DES TUBA1B COXFA4L2 HLA-DRA ACTG2 RGS5 TCIM TYMS CCL13 CYP1B1 ITGA6 MYL9 RNASE1 MYLK SRGN CD74 DEPP1 CTSK SFRP2 FBLN1 CXCL10 TM4SF1 FGA PTGDS MCAM CCL8
Column: 41467_2022_35209_MOESM19_ESM.xlsx-Figure_4-Figure_4a

Genes (115): AHI1 IFI44 CD8B SLC2A3 FOXP3 GZMA DUSP4 CCL4L2 CTLA4 MT-ND1 TRAT1 STMN1 PABPC1 METRNL IFI44L ITM2C NKG7 CRTAM IKZF2 LEPROTL1 CSF2 STAT1 TUBA4A FOS RORC SFN CD83 LAYN FTH1 CCR4 TSHZ2 CD27 CD4 TBX21 LTB PTPRC TUBB TIGIT GZMK DUT CD28 CCL3L1 RNF213 BATF CCDC50 DNAJB1 TNFRSF4 CD40LG MT-ATP6 IFNG ASPM IL2RA NR3C1 CD8A ITGAE IL7R CCL4 PLIN2 XCL1 HTATIP2 GK IGFL2 CCL3 MKI67 AKNA TNFRSF18 PCLAF IFIT1 GPR183 CCL5 CARD16 MANF CTSC HSPA1B RIGI PPP1R15A DUSP1 H4C3 GNLY IL17A FAM177A1 GZMH FOSB ANXA1 RIPOR2 MACF1 HMGN2 HSPA6 GRAMD1A MT-CYB CHN1 CANX SYPL1 PLCG2 RTKN2 FLNA VIM FABP5 NMB SPTBN1 PPP1R10 CCR7 GZMB CCL20 CORO1B HSPA1A CST7 ISG15 KLRB1 IFIT3 XCL2 JUN YBX3 CXCL13 TYMS
Column: 41467_2022_35209_MOESM19_ESM.xlsx-Figure_5-Figure_5a

Genes (88): ANXA1 FCRL3 GCC2 FNBP1 SOD2 TCL1A PLCG2 CCDC50 DNAJB1 IER5 CXCL8 TYROBP H1-4 TTN SFN CSTB CD79A BLVRB METTL8 CST3 BCL2 CD86 LY9 TNF HSPA5 IL4R HSPB1 CACYBP IFI27 RALGPS2 FOXP1 HSPA1B HSP90AA1 CXCR4 JCHAIN FOS ATP1B3 TNFRSF13C SERPINB9 SSR4 IFITM1 RNF213 SLAMF7 BID CD27 ISG15 UBC IFI6 BCL2A1 RO60 BCL2L11 IER3 MZB1 ISG20 HSPA6 CD22 AQP3 JUN GNG7 ADAM28 XBP1 PERP NUCLEOLIN MARCKS ZBTB32 S100A4 TXN CXCL2 TNFRSF18 S100A2 LGALS3 FOSB CCR7 AIM2 HEXIM1 IFIT1 APOE CD38 NPM1 CD19 HSPA1A HSPH1 KLF2 CHORDC1 DSP TACSTD2 CRIP1 IGLL5
Column: 41467_2022_35209_MOESM19_ESM.xlsx-Figure_6-Figure_6a

Genes (142): HSP90AA1 RNF213 CXCL8 CA2 PLCG2 IFITM2 AQP9 HSPA1A DNASE1L3 GPNMB FPR1 SOD2 AXL LTB SPIB APOC1 CTSB TACSTD2 GZMB S100A9 PLEK2 IL1B PPA1 CLEC10A APOBEC3A HERPUD1 CLEC9A CD163 CCL18 STAT1 HSP90B1 ACOT7 WDFY4 RFLNB APOE DUSP4 CCR1 POLB MARCKSL1 CXCL11 C1orf54 CLDN1 LDLRAD4 HSPA6 H1-2 HSPB1 CXCL9 RUBCNL LGMN TRPM4 ACTG1 GADD45A JCHAIN NUB1 MAF CCL19 EEF1B2 CCL3 CCL4L2 HLA-DPB1 CD5 RSAD2 SIGLEC1 PPP1R10 KLF4 COXFA4L3 FABP4 STAB1 IFIH1 IRF7 CPNE3 CCL17 CCL2 SPP1 BID IFI44 CTSD FCGBP PTGS2 KRTDAP RIGI HMOX1 PLAC8 IDO1 TNFAIP6 JUN BIRC3 HSPA1B LAMP3 C1QB RNASE1 FCGR3A TCF4 IFITM3 IFI6 IL7R CD68 MAP1A CD1C HSPA5 THBS1 CTSL PPP1R14A CD207 TIMP1 DMKN CPVL FCGR3B FCER1A CCL4 F13A1 HES4 EREG C1QA C1QC HLA-DQB2 TREM2 MRC1 SELENOP FSCN1 CXCL10 PLD3 EBI3 IFIT3 CD1A CLEC4C CXCL3 S100B LILRA4 TCEA3 AREG ISG15 G0S2 PTGDS IFIT1 CCND1 IL3RA VMO1 HSPH1 S100A8 CCL22 CCL3L1
Column: 41467_2022_35209_MOESM19_ESM.xlsx-Figure_7-Figure_7a

Paper: PMC9722937 (part 3 of 3)
